Paper: PMC9013256
Source: Rummagene, which extracts columns of genes from supplementary tables. Genes are given as human symbols even where the study used another organism, and not in the table's order.

Column: pgpm-15-327.nxml--Gene
Caption: the multivariable analysis, with the detailed results shown in Table S10. As shown in **Table 5**  Significant Associations of Genetic Polymorphisms Within Transporter Genes with Clinical Response to Methotrexate Assessed According to Change in Disease Activity Score in 28 Joints – Erythrocyte Sedimentation Rate (DAS28-ESR) > 0.6 in Rheumatoid Arthritis Patients*RR (95% CI)SLC19A1ABCB1ABCC1ABCC2ABCG2
Genes (5): ABCB1, ABCC1, ABCC2, ABCG2, SLC19A1
